Source: Rummagene, which extracts columns of genes from supplementary tables. Genes are given as human symbols even where the study used another organism, and not in the table's order.

Genes (566): KLF10, ELN, XCL1, CD9, PALS2, FAM234A, SEPTIN9, DTNA, BRWD3, SPATA31D4, PTPRN2, OR4C15, FOXN2, MAFB, TRPC7, MTIF3, RGS18, DLG1, NDUFV1, ZNF479, SDK1, TRPM2, GRM5, RUNX1T1, MARCHF10, THRB, DEFA5, UNKL, IRX6, DYSF, ANKRD55, SDCBP, OR6S1, RBFOX1, ADGRD1, UNC93B1, STK32B, BEND7, SLC16A12, MSL2, SPMIP3, SYNE1, DVL1, EPHA6, SNX16, NOS2, EBF3, CCDC182, DBX1, SH3BP4, GOLGA3, PIGP, PIK3R6, FMO4, C7orf33, NKX6-2, ZNF273, SAMD11, LIMCH1, BMP6, INSR, DNAH17, ZFYVE1, MS4A12, SLITRK1, SPRED2, HS3ST3A1, GIMAP7, TAFA5, NKX2-5, CHRNA3, PRKAR1B, PRDM16, SHANK3, LMO3, CSMD3, FBLN1, PCBP3, C22orf42, HSD17B4, RBFOX3, CBLN1, KIF21B, ZNF248, CEP350, RTBDN, ZNF536, OR4D5, OPCML, HUS1, RPUSD4, SYN3, DEFB115, ELOVL5, MIA2, MYO1D, SURF2, CIB4, SLC25A10, C11orf65, PFKP, EDIL3, AKR1C4, LMAN1L, GTF2IRD1, DLK2, MAT2B, FOXK1, SDK2, PLEKHB2, FHIP2A, PDS5B, CLEC4D, ROMO1, PIK3R5, BRF1, WRAP73, SMOC2, RNF144A, SNX9, MTPAP, FNBP1, PCSK6, TCFL5, SPHK1, IER5, ZBTB8A, IGSF21, C19orf12, IL20RB, KRABD1, FAM161A, TRH, UHMK1, UNC5C, CACNA1H, AK7, NRXN2, NIM1K, TUNAR, KLHL14, GJA1, WSCD1, PCSK5, LIMS2, KCNB2, DHX34, ZNF331, NT5C1B, CCZ1B, SLC71A2, VGLL3, CACNA2D1, KLHL6, ARHGAP45, DAG1, HDAC1, LCT, RANBP3L, ADCY9, TAS2R40, FSTL5, RWDD4, ANKRD30BL, MMP17, GABPB1, CYP7B1, GADD45G, CCDC169-SOHLH2, SAXO4, RGS6, HDAC4, EEF1AKMT1, NBAS, RBM24, ZFP42, PRIM2, POTEJ, SMAD4, ISX, ALKAL2, ADRB1, FRMD6, MBP, TAFA2, LRRFIP1, PXT1, SMARCA2, FTMT, ZSCAN29, NEDD4L, KCNQ1, CAPRIN1, BOD1L2, TIAM1, FRRS1, FAT3, MUC17, ANKRD30B, GABRA6, RGCC, ASB12, DNAJB1, ZYG11A, PCDH18, F7, ELAVL1, ASNS, SNAPC2, SPIN1, TSHZ3, CFAP20DC, SLCO4C1, UBE3C, TNFSF9, FGD3, TEKT4, DHRS4L2, MAP9, OSTN, ZNF716, TP53TG3, RNF8, IP6K2, SGCG, DIO3, RORB, COL18A1, OTOS, SMYD3, FCGR2A, CYP24A1, PMEL, RAPGEF5, TELO2, CTNNB1, REEP3, CSMD1, FSCB, RASD2, VPS72, CST2, CNPY1, ADGRL1, PCDH15, PSD3, LAT, KMT2B, GPBP1, PSMB6, NFIL3, TTLL12, ZNF737, SYT1, VHL, LYPD3, XKR7, PRDM9, RFC3, MED30, LRRIQ1, OR4N2, CDH4, ADGRL4, PEAR1, AMZ1, SRRM2, GAS6, RFC1, SLC38A9, PLK4, BCL11B, ACAN, TPPP, BMS1, CD83, KCNG2, ZNF267, CHST8, POPDC3, TMTC1, EBF2, FGF3, MYRFL, P2RY10, ADCY1, ATP1B2, MUC3A, TSPAN9, PPP2R5C, SLC9A1, NUF2, KLF5, KCNS2, RB1CC1, SUB1, GPR176, SRRM3, NPAS3, FBLN5, RELL1, CBFB, CCBE1, EHMT1, ETV1, PBX4, ZDHHC11, ATXN7L3B, SERGEF, TMEM135, CPEB3, IQCN, ID3, CROCC, EFCAB5, PSEN1, FRMD4A, IRX2, ITGA1, NDRG3, CBLN2, HECTD2, ADCY8, JAG1, GLS2, TIMP2, HACD4, MGMT, ERCC4, MYH14, CACNG6, EDEM2, NRARP, EN2, KPNA2, PHYHIP, TFF1, JARID2, PRDM1, SALL3, ARMC3, MECOM, ARHGAP21, FAT4, RHOH, MAML2, MAPKAPK5, IZUMO2, SLC25A12, MYH9, ZNF383, SH2D3C, DPF3, ADAMTS20, VASH1, RGS12, PLD1, SLC24A5, GYPC, ITGAM, S100A7, CHRM3, PRMT8, MRC2, TLE4, KHDRBS2, PTCH1, SULF2, MAF, VBP1, SLC4A3, NTM, PIEZO2, HS6ST1, PRKAG3, TMEM233, RIMKLB, CEP128, TFAP2C, GUCA2A, LHX2, CGB5, OR51V1, PLEKHG5, PLEKHG6, SHROOM2, SNUPN, ARSG, KIAA1958, GRK5, DLG2, FKBP10, ZBED4, ZEB2, FOXD4L5, TENM2, FCER2, ZNF516, IGSF9B, GNAL, CLVS1, OR4F6, SH2D4B, CEP131, ROBO1, ARRDC1, TMEM132D, SARDH, FAM50B, CADM1, CCND2, SCN3A, CNTNAP5, PES1, KLF6, IRS2, CEP85L, ATP5PF, CDH9, JPT2, CNTNAP3, CUL3, VAV3, OTOP1, CFAP74, PRKN, RPL7L1, SOCS6, ARHGEF38, KLF4, NRP2, BMP4, TMEM45B, CAMTA1, KIF25, ROPN1B, ERICH1, SVIL, MMRN1, PRPH2, FAM20A, PCBP2, APOBEC3G, DPP9, FCN1, CACNB2, ALPL, FBXO16, MROH5, QSOX2, MRPL48, KIF2B, CHCHD2, KMT2C, PACRG, CTNND2, PPP2R5E, ZBTB18, SLC10A1, GALM, VWA3B, CFAP46, ACAA2, TM2D1, GOLGA6L2, ADTRP, SLC29A3, NELL1, C4BPA, DUSP22, RAP2B, STXBP6, ANK2, TRAPPC2L, ITGB1, TGFA, RIC8B, APTX, CARD11, CST5, NECAB3, ZNF804A, ACTB, GPR32, MZT1, PDIA6, LRIG3, CNGB3, ARL4D, TRIML1, ZFP90, TBC1D26, SPHKAP, MLN, ADARB2, RPL18A, CT83, BARX1, NAF1, EPHA3, LACC1, ADGRA3, PDHA2, ZNF283, SLC39A11, IL15RA, PXDC1, SRSF5, RXFP1, RPS10, NBPF20, WIPI2, RARB, TOP1MT, TPK1, ELAVL2, WNT3A, HGSNAT, CNOT6, GSDMC, NUDT16L1, GABRG3, RGPD3, LOC124906010, ATF4, DAPL1, CHD7, RANBP9, DTNBP1, LRRK1, RFC2, NOLC1, LOXL4, BANK1, SMIM20, PIGG, ABCA13, TACR3, MYH3, TCERG1L, CALN1, UNC13C, TSHZ2, ZFAT, TM4SF20, TLX3, PTPRG, GRIA3, CLIC4, ADAP1, PTBP1, ATG10, TMEM37, CRPPA, KCND3, HES7, MRPS22, DACT2, SMOX, KCNAB2, GNG7, GPR139, GNAI1, SGCZ, TBC1D32, UCKL1
Column: Table2.XLSX-Sheet_1-ENSEMBL
Caption: Click here for additional data file

Genes (567): VHL, TNFSF9, MAFB, PLD1, SRSF5, KMT2B, PMEL, CYP7B1, SPHKAP, NOS2, RTBDN, CFAP20DC, KCNS2, PRKAR1B, IZUMO2, GABPB1, DNAH17, BCL11B, SPRED2, EDEM2, TCERG1L, SAXO4, CADM1, KLF6, SLITRK1, ADCY1, FBLN5, OR4F6, CGB5, TTLL12, MECOM, ZNF383, RGS18, TCFL5, SMYD3, FBXO16, RFC2, NIM1K, ITGAM, GADD45G, GUCA2A, GNAI1, AMZ1, ELOVL5, PCBP3, RGCC, RBFOX3, FHIP2A, GOLGA3, SAMD11, HUS1, PDIA6, NRARP, FRMD4A, TELO2, NELL1, CNTNAP3, VGLL3, NAF1, FSTL5, TAFA2, PPP2R5C, SOCS6, ROMO1, CAMTA1, ASNS, CHRNA3, TRAPPC2L, DUSP22, RIMKLB, RELL1, DTNBP1, SPATS1, GRM5, BRF1, HS6ST1, TUNAR, GPBP1, ZSCAN29, IRX2, PXT1, CDH4, TRPM2, DHRS4L2, PLK4, CNPY1, SYT1, CEP128, KIAA1958, ZNF479, REEP3, GABRG3, QSOX2, GAS6, FGF3, KLF5, SLC39A11, SDK1, SNX9, MARCHF10, TGFA, CFAP74, OTOS, ZFAT, PCSK6, TOP1MT, C19orf12, BMS1, CACNG6, TMTC1, SLC25A12, ISX, ADGRL1, NDRG3, MLN, GPR176, SVIL, ADRB1, ARMC3, ID3, ELAVL2, PXDC1, TMEM132D, ZNF273, NDUFV1, LMO3, CROCC, ATP1B2, FRRS1, TBC1D32, GSDMC, IL15RA, MYH3, CEP85L, DTNA, LIMCH1, DAG1, SPMIP3, ARHGAP45, CEP350, SH2D3C, ZBED4, C7orf33, KCNB2, NKX2-5, COL18A1, ZNF737, LRIG3, GIMAP7, CHCHD2, RWDD4, FCN1, MZT1, NTM, DHX34, MMP17, LRRK1, EHMT1, PEAR1, ITGA1, ADARB2, TAS2R40, RNF8, HGSNAT, GYPC, ROPN1B, FAT3, SMAD4, DPF3, RGS12, OR4D5, KIF2B, RGS6, F7, TIAM1, PIGG, ROBO1, ACAA2, ZEB2, UCKL1, HDAC1, GABRA6, HDAC4, AK7, BMP6, GNAL, LAT, ZNF267, ELN, ADGRD1, FAM161A, MUC17, ANKRD30BL, MSL2, ZNF716, TMEM45B, PSD3, EN2, DBX1, SLC38A9, GLS2, RAP2B, UBE3C, SPHK1, PRRC2B, MYO1D, MYRFL, GJA1, RFC3, PRDM9, ADGRL4, P2RY10, LRRFIP1, ADAP1, TRIML1, FAT4, DLG2, CBLN1, ASB12, NOLC1, VWA3B, HSD17B4, NBAS, SH2D4B, HES7, ADCY8, PTBP1, DYSF, RB1CC1, PFKP, PTPRG, ADCY9, KCNAB2, ZNF804A, ZNF536, PES1, FAM50B, SPATA31D4, RHOH, CACNB2, ELAVL1, SLC4A3, MTIF3, CACNA1H, KMT2C, FKBP10, SUB1, SIGLEC5, RANBP9, MAPKAPK5, SLCO4C1, BANK1, KHDRBS2, CNTNAP5, SARDH, MBP, POPDC3, RIC8B, C11orf65, ETV1, EBF2, LYPD3, ARHGEF38, NT5C1B, GTF2IRD1, MED30, IL20RB, FAM234A, KCNQ1, CCBE1, ARHGAP21, TMEM135, STXBP6, CCND2, BRWD3, PTPRN2, DLK2, ATG10, GRIA3, CARD11, MS4A12, PLEKHG5, KLF4, MTPAP, FOXN2, SMOC2, MROH5, NUDT16L1, FOXK1, SEPTIN9, CBLN2, VPS72, NBPF20, PPP2R5E, SGCZ, IP6K2, CD9, CNOT6, XKR7, NEDD4L, MRC2, TSPAN9, KLHL14, SLC71A2, VASH1, ZFYVE1, EEF1AKMT1, IGSF9B, BOD1L2, RPL7L1, ACTB, RPUSD4, TBC1D26, PIK3R6, TRH, SYN3, MUC3A, CHD7, ERICH1, ZNF516, INSR, KLHL6, SPIN1, LHX2, TP53TG3, SNAPC2, KLF10, ABCA13, FOXD4L5, ZYG11A, OR6S1, CSMD3, IQCN, SMARCA2, CD83, SLC10A1, SLC9A1, SH3BP4, LCT, UNC13C, SMOX, JPT2, LIMS2, NUF2, NFIL3, CALN1, RFC1, RPL18A, FMO4, NKX6-2, SDK2, NRXN2, KCND3, CCDC169-SOHLH2, SLC25A10, CEP131, ERCC4, PRDM1, FRMD6, HECTD2, RXFP1, TM4SF20, UNC93B1, MYH14, TLX3, GPR139, PSEN1, PDS5B, DACT2, SLC16A12, PRKN, SMIM20, SRRM2, LACC1, IRS2, MRPS22, CT83, ATF4, ADGRA3, CHRM3, TMEM37, GNG7, RPS10, UNC5C, PACRG, OSTN, DEFA5, PLEKHB2, SLC24A5, TLE4, CPEB3, TPK1, CHST8, ADTRP, XCL1, CIB4, CLIC4, KCNG2, BARX1, ACAN, HS3ST3A1, SCN3A, SHANK3, SDCBP, ZNF248, PCBP2, EBF3, ANKRD55, TFF1, GRK5, IRX6, CCDC182, VBP1, UNKL, WNT3A, PCDH18, TENM2, KIF25, SNX16, KIF21B, MIA2, PLEKHG6, CFAP46, PRPH2, THRB, JARID2, MAML2, TEKT4, CYP24A1, UHMK1, PRDM16, TSHZ2, TPPP, HACD4, MAP9, ZBTB8A, FTMT, IGSF21, EDIL3, RAPGEF5, DLG1, MRPL48, EPHA6, CSMD1, EPHA3, FBLN1, RARB, SALL3, GOLGA6L2, NECAB3, OPCML, ANKRD30B, BEND7, C4BPA, AKR1C4, PBX4, PCDH15, EFCAB5, DVL1, LMAN1L, TRPC7, PIEZO2, CCZ1B, TSHZ3, ADAMTS20, SGCG, RNF144A, NRP2, PHYHIP, CTNND2, CST2, FAM20A, PSMB6, OR4C15, LOXL4, PRIM2, ZDHHC11, MGMT, KRABD1, MYH9, CDH9, ATXN7L3B, ATP5PF, TM2D1, SHROOM2, PRMT8, APTX, CBFB, RGPD3, ALKAL2, ZFP42, TFAP2C, RBFOX1, S100A7, ZNF331, PCSK5, OTOP1, SYNE1, LRRIQ1, SULF2, RANBP3L, MAT2B, STK32B, FCER2, RASD2, SNUPN, CLVS1, DNAJB1, SRRM3, CTNNB1, WIPI2, PDHA2, PIGP, ARSG, CNGB3, GALM, JAG1, SURF2, PTCH1, ALPL, FNBP1, DPP9, FGD3, MAF, SERGEF, DIO3, WRAP73, RBM24, ANK2, DEFB115, APOBEC3G, ARL4D, WSCD1, IER5, MMRN1, CST5, RUNX1T1, CRPPA, POTEJ, CLEC4D, OR51V1, RORB, ITGB1, DAPL1, CUL3, VAV3, NPAS3, FCGR2A, TIMP2, ZFP90, BMP4, ZBTB18, OR4N2, ARRDC1, TAFA5, GPR32, TMEM233, ZNF283, TACR3, FSCB, PIK3R5, CAPRIN1, CACNA2D1, KPNA2, C22orf42, PRKAG3, SLC29A3
Column: Table2.XLSX-Sheet_1-gene_Symbol
Caption: Click here for additional data file

Genes (540): CRYBB1, CDH13, ITIH2, IQCF1, RFC3, CCDC171, ERCC4, LAMA2, ZNRF4, NRG3, KCNK9, NOC4L, MUC16, CYYR1, BDKRB2, RIT2, BACH2, AIPL1, GPR50, UBAC2, IL17REL, CSMD1, MARCHF1, C1D, ARHGAP8, CACNA1A, PRKCH, SIM2, FAM174B, MMP20, ANO5, UNC5A, SPATA13, OR2G2, HCN1, PLXNA4, TM4SF20, POLN, FOXO6, KCTD12, B4GALT7, CDH9, ANKH, XYLB, HDAC4, OTOS, RBM20, RMI2, C1orf94, ITGA8, DPYSL5, IMMP2L, ZSCAN21, GBA3, ZNF706, C1QL1, GPR19, GAPT, RYR3, FGF6, ADARB2, EDIL3, ZNF133, SP100, SLC8A1, CDC42EP4, SLCO4C1, YWHAQ, CCDC141, DSCAM, SEC61G, ZNF716, TRPM3, TXNL1, PRDM1, DMRT3, FAM135B, FGA, TENT5A, ZFPM2, CSH2, GJA10, MUC12, TNK2, TMEM174, CNBD1, MMUT, SLC24A5, TSC22D1, SORCS2, PSKH2, NRXN3, ADGRE1, ZNF331, EIF4G3, CDK15, GPM6A, TYRP1, MYT1L, RTL1, CTTN, SGCG, TIMM21, HACE1, LRIG1, NFATC1, RNF212, DYNC2I1, EML1, NOLC1, NSUN5, ZNF589, MOCS1, IRS2, CKS2, MICALL2, PLCXD3, MBNL2, CDH4, LOC102724652, GRIK1, TNPO3, TGFA, DAP, RASD2, RASIP1, DNAI1, KHDRBS2, ZCWPW2, STAR, ATOH1, TECRL, SACS, JPH3, PHF2, PCSK5, ACYP2, DPP10, CD36, ODF1, HIVEP1, NUAK1, SYT12, TMEM45A, FAT4, DEFA4, FCN1, MDGA2, GNAO1, TPBG, MYH10, BEND7, SPMAP2, TENM2, TSPAN2, TXLNB, EPB41, PGLYRP1, COG6, FBXO9, CSHL1, FGF10, CLASP1, EMSY, ELAVL4, MYO10, SPPL2B, TPTE, YPEL1, EMC10, GNAI1, RARB, TRHDE, TRIM36, HGF, HTR5A, DCD, TAFA5, MARCHF3, ANKLE2, ADTRP, ERGIC1, CDH10, DNM3, ACAA2, MAF, FGFR2, SLIT2, DENND3, KIRREL3, ERCC1, DPF3, KLF6, ADGRL2, ESRRG, COL25A1, CCDC185, NR2F1, IRX6, NRSN1, PROX1, SHC1, RNF150, SEMA6B, WDR72, GATA3, NTM, MPHOSPH10, RSPO3, XXYLT1, PRDM16, CLEC11A, BRD1, SVIL, VPS53, ZBTB7A, GYPE, ABCG1, C3AR1, RERGL, PFKP, AVL9, SEMA6D, FGF3, GAS2, TSPEAR, GOLGA8S, DEFB115, GRID2, NCK2, LRATD2, STMND1, CNTN5, TUSC3, E2F1, NRXN2, SORBS2, TNIP2, FRMD6, GALNT2, SELENOP, MSX2, TTC13, PFDN4, GSG1L, GRIA1, CHAC1, MBP, GOLIM4, DKK2, RASEF, RASSF9, PLEKHG4B, SPOCK3, FAM149A, HAND1, YJU2, AGAP1, MYOF, CACNA1I, CXCR3, OSBPL9, SMOC2, CROCC, NAALADL2, MED13L, JAKMIP3, MACROD2, ARHGEF37, PDE10A, FBRSL1, PRPSAP1, ARHGAP39, ADGRB1, DCTD, HPS1, GRM5, DEFA1B, RPF2, IRF4, PDE4B, RIOK3, CCSER2, DEFA3, WFDC9, IFT57, GABRB3, GPR158, GRIK2, MUC17, LHX2, TNRC18, BNC2, EXOSC2, GPD1L, LRFN5, ODAD1, GFRA2, TRABD2A, TOP1, PDS5A, MMD2, KEAP1, ARHGEF3, OSBPL1A, USP29, LDB2, TFAP2C, IPO11, NAF1, BLM, APOL2, EBF2, GZMB, GALR1, RP1L1, NTN4, HS6ST1, PAX5, ANKRD30BL, TMEM196, MUC3A, PLN, SMIM24, STIM2, CBLB, MLYCD, CTNNB1, TMEM182, SEMA3C, MAP3K7, DUSP4, RPS10, KAZN, CLDN17, IMPG1, EYS, PCDH9, KDM2B, NKX1-1, SAMD9, ANKRD33B, CUBN, RBFOX1, CMC1, DACH1, RXFP1, TRAPPC9, FBP1, USP31, WDR1, SHC4, SULT4A1, GREB1L, ZBTB18, COX7C, NEDD9, TBX19, LRRC4C, PGBD4, HOOK2, MLN, LRRTM4, COBL, ALG10B, PCGF3, SLC25A4, TRARG1, CLEC4M, GALC, STC2, OR10G4, HOXB3, TSHZ3, TIFAB, WFDC1, CCDC102B, PDCD5, ZBTB11, IRX1, CADPS, GRIK3, KCNB2, FBXL17, TMEM132D, SYT1, PAX6, CERS3, SLC6A1, NDUFV3, DMRT2, MRPS30, SALL3, KHDRBS3, VAMP1, GATA6, INSR, EXOC2, JARID2, EBF3, VIP, PXDNL, ATG4C, GNG2, MYO1C, AUTS2, FOXD4L5, SLC44A3, ANO10, FAM219A, CACNG6, ARHGAP35, KIF26A, MTRR, PPARA, BCAS3, FAM50B, TOX, L1TD1, GAS2L1, SULF1, RASA3, ITGAL, RWDD4, ZNF536, MKRN3, SDK2, TAB2, FLT3, PDGFC, KIDINS220, PNPT1, TOMM20L, GRHL2, SPSB4, TTC34, GPAM, PRLR, DACT2, AMZ1, ZNF273, GSK3B, COL24A1, TCF4, EDA, TMEM114, UCKL1, RNASEH2B, CHST15, DAPL1, REC114, WFIKKN2, SNRK, TRPC4, OPCML, OR2Z1, SYK, QKI, COL6A3, GALP, ERCC5, METTL9, GBX2, MTCL1, ZNF43, TFAP2B, UXT, SLC46A1, KCNN3, CECR2, SERPINB6, LSAMP, PIEZO2, RFX2, PKDCC, HSPB8, IL15, MBOAT1, ADGRD1, MGMT, TMEM62, DOK5, TEKT4, NKX2-5, IGSF21, NDN, PTPRN2, MSMB, BMS1, OR5C1, FAM161A, SLC7A10, GML, CD180, MAL2, OLFML2A, BEST2, CNTN6, GNG7, NTNG2, MSRA, RPS27L, PTPRE, KLHL1, CLNK, SLC4A3, GALNT9, ONECUT3, CREB5, SQOR, GDF11, RAPGEF5, PIK3C2G, MYO16, CHRM3, FAM180A, ZNF738, RIMS2, MYH13, SLC9A4, AP4S1, JPH4, CACNB4, PYGL, ASIC2, ELAVL1, KLF12, ZNF229, TSPAN5, SOX5, FBXL14, BBS5, ZSWIM4, DST, FMN1, PTPRS, DRD5, AGA, XPO4, CNTNAP2
Column: Table1.XLSX-Sheet_1-ENSEMBL
Caption: Click here for additional data file

Genes (539): TUSC3, ALG10B, BACH2, CACNG6, LDB2, TEKT4, ZBTB11, IL15, APOL2, ZNF43, TTC13, C1QL1, XYLB, MMP20, MRPS30, IMMP2L, NFATC1, RBFOX1, SALL3, EXOSC2, PFDN4, REC114, DCD, RFC3, ITIH2, OR5C1, TSHZ3, MYT1L, NUAK1, RASD2, IRX1, ERCC1, SYT1, GRM5, CDH13, TOP1, CTTN, STAR, BMS1, ANKLE2, FBXO9, TENM2, GPR50, ITGA8, HOOK2, SIM2, GALC, EBF3, ADTRP, GATA3, CBLB, HAND1, ZNF716, FBXL14, JAKMIP3, TXLNB, GJA10, LRFN5, BRD1, HACE1, CSMD1, TNPO3, PRKCH, MGMT, LHX2, QKI, TSPAN5, EML1, DST, CERS3, TNRC18, RMI2, EPB41, COL24A1, NAF1, ARHGAP39, NOLC1, CHST15, CREB5, DYNC2I1, CACNA1A, CDH10, USP31, IMPG1, SYK, RPS27L, ERGIC1, PAX5, PDGFC, TRHDE, TAB2, E2F1, TRPC4, MUC17, TSC22D1, TFAP2B, GYPE, TRABD2A, EDA, ZSCAN21, ACAA2, PNPT1, PCDH9, DPYSL5, MAP3K7, DPP10, OLFML2A, RIT2, RNF150, OSBPL9, KCNB2, SULT4A1, CMC1, MAF, DEFA4, AGAP1, RNASEH2B, FBRSL1, TM4SF20, CNTN6, NEDD9, AGA, ADGRL2, CHRM3, TAFA5, DAP, CDC42EP4, NKX2-5, FRMD6, SLC24A5, B4GALT7, PLCXD3, TMEM45A, DENND3, TOX, IGSF21, CNBD1, MACROD2, DUSP4, WDR1, ZNF273, TENT5A, IL17REL, SDK2, HDAC4, PIK3C2G, MBNL2, MYH10, CACNB4, ACYP2, ZNF133, UBAC2, LRRC4C, MOCS1, BCAS3, NSUN5, GAS2, WFDC9, SPPL2B, PDCD5, GSG1L, PCSK5, GNAO1, RTL1, LRIG1, GPD1L, EBF2, ATOH1, MYH13, FGFR2, GRIK3, TMEM62, DEFB115, MICALL2, RPF2, ITGAL, MPHOSPH10, HIVEP1, AP4S1, PXDNL, RSPO3, TIFAB, KCNN3, ANO5, IRX6, MMUT, FBP1, ZNF589, YJU2, ANO10, GNG2, ERCC4, DOK5, MLN, CD180, GALNT2, CDH4, NDUFV3, SORCS2, C1orf94, TFAP2C, MLYCD, FAM50B, GRIK2, HTR5A, SGCG, NOC4L, PRDM1, SOX5, TTC34, INSR, RWDD4, PKDCC, CHAC1, SLC6A1, UCKL1, TRARG1, GATA6, MTCL1, SLC46A1, CADPS, TNIP2, TMEM132D, PLN, CACNA1I, GABRB3, DAPL1, SNRK, ELAVL4, CROCC, KLHL1, SQOR, PGLYRP1, FGF6, MBP, POLN, MED13L, C1D, SHC4, ZNF331, MSRA, RARB, OSBPL1A, COG6, PFKP, NAALADL2, PROX1, CLEC4M, BLM, NCK2, SMOC2, WFDC1, CKS2, GBX2, ZCWPW2, DRD5, GALP, SLC4A3, GSK3B, CLASP1, MSX2, USP29, PLEKHG4B, NR2F1, JPH3, SULF1, RPS10, SEMA6B, KHDRBS3, GRIK1, AUTS2, TECRL, PRLR, METTL9, RASEF, GML, FAM180A, WDR72, MDGA2, CRYBB1, TCF4, ESRRG, ARHGAP8, NDN, ANKRD33B, MUC3A, GAS2L1, ATG4C, PTPRS, FBXL17, SLIT2, VPS53, PSKH2, RXFP1, SEMA6D, CCDC141, AVL9, LRRTM4, ODF1, CDK15, DMRT3, NRG3, SAMD9, NTNG2, FOXO6, TYRP1, IQCF1, FAM149A, DNM3, ASIC2, COL25A1, GALNT9, EMSY, SMIM24, OPCML, MUC12, PTPRE, EXOC2, HS6ST1, SEC61G, MAL2, SEMA3C, DEFA1B, RASIP1, C3AR1, KCNK9, BBS5, MBOAT1, KEAP1, OR2G2, JPH4, KAZN, SLC9A4, CSH2, NTN4, ABCG1, TXNL1, ANKH, KLF6, KHDRBS2, LAMA2, RNF212, DKK2, TRAPPC9, MYO10, TBX19, ONECUT3, SLC7A10, SLC8A1, DACT2, OR10G4, CD36, GNAI1, MKRN3, HCN1, COL6A3, MUC16, GPR158, SLCO4C1, EDIL3, JARID2, HOXB3, ZNRF4, ADGRB1, OTOS, EMC10, CSHL1, IRF4, GNG7, MYO1C, LSAMP, EYS, GRHL2, ARHGEF37, OR2Z1, PDE4B, STIM2, SLC25A4, AIPL1, CDH9, PRPSAP1, HGF, MMD2, VAMP1, FAM219A, ANKRD30BL, COX7C, CNTN5, GOLIM4, SPMAP2, TMEM114, DPF3, CCDC185, WFIKKN2, UXT, FMN1, CCSER2, CXCR3, KCTD12, MYOF, IRS2, SLC44A3, BEST2, FCN1, ARHGEF3, ELAVL1, SORBS2, MYO16, FOXD4L5, CUBN, CNTNAP2, FAM135B, NTM, BNC2, SVIL, GFRA2, LRATD2, CLDN17, AMZ1, L1TD1, RERGL, TPTE, PGBD4, PDS5A, GOLGA8S, CCDC102B, ERCC5, RASA3, TNK2, TSPAN2, RYR3, FGF10, TRPM3, SELENOP, TPBG, ZNF738, SHC1, GPR19, RBM20, IFT57, FLT3, COBL, PTPRN2, CECR2, GAPT, ZFPM2, SPATA13, FGF3, PLXNA4, TOMM20L, PRDM16, GREB1L, YPEL1, TMEM196, RFX2, SERPINB6, GDF11, NRXN2, ZSWIM4, PPARA, MARCHF1, FAT4, SP100, FAM161A, KDM2B, ZBTB7A, KIRREL3, GZMB, TMEM174, DCTD, ADGRE1, YWHAQ, RAPGEF5, TMEM182, CLEC11A, MTRR, STMND1, HPS1, EIF4G3, GPM6A, PYGL, DMRT2, HSPB8, DNAI1, ZBTB18, TGFA, PAX6, KIF26A, SYT12, DEFA3, GRIA1, RP1L1, GRID2, ODAD1, CYYR1, DSCAM, ZNF706, RASSF9, ZNF536, RIOK3, STC2, FGA, ARHGAP35, SACS, PIEZO2, CCDC171, SPSB4, CLNK, GBA3, MSMB, UNC5A, ADGRD1, KIDINS220, NKX1-1, NRXN3, NRSN1, ZNF229, TIMM21, MARCHF3, SPOCK3, TRIM36, CTNNB1, GPAM, TSPEAR, VIP, LOC102724652, XXYLT1, FAM174B, KLF12, PDE10A, BEND7, GALR1, BDKRB2, PCGF3, XPO4, DACH1, ADARB2, RIMS2, PHF2
Column: Table1.XLSX-Sheet_1-geneSymbol
Caption: Click here for additional data file

Paper: PMC9403863
